Paper: PMC9986671 (part 34 of 57)
Source: Rummagene, which extracts columns of genes from supplementary tables. Genes are given as human symbols even where the study used another organism, and not in the table's order.

Column: 41598_2023_30892_MOESM3_ESM.xlsx-GSE44770-Unnamed_647
Caption: infection (Fig. 1a and Supplementary 1). Pathway Analysis of upregulated genes showed AGE-RAGE and p5**3**  Supplementary Information 3
Genes (12): B4GALT1 CHMP2B FOXO1 FSTL4 H1-2 MAPRE2 NBEA PIP4P1 TEAD1 TMEM132E TMEM14A TRPM8

Column: 41598_2023_30892_MOESM3_ESM.xlsx-GSE44770-Unnamed_648
Caption: infection (Fig. 1a and Supplementary 1). Pathway Analysis of upregulated genes showed AGE-RAGE and p5**3**  Supplementary Information 3
Genes (12): BRD2 BRWD1 CAMK1D DNASE1L1 HSPB8 MAP4 OSBPL3 PROKR2 REEP5 SAV1 USP15 WNT5A

Column: 41598_2023_30892_MOESM3_ESM.xlsx-GSE44770-Unnamed_649
Caption: infection (Fig. 1a and Supplementary 1). Pathway Analysis of upregulated genes showed AGE-RAGE and p5**3**  Supplementary Information 3
Genes (12): ANGEL1 ASNS EXTL1 HSPB1 LHX2 LRP10 MARS2 POLDIP2 PRIM2 SOCS3 SRPK2 ZC3H10

Column: 41598_2023_30892_MOESM3_ESM.xlsx-GSE44770-Unnamed_650
Caption: infection (Fig. 1a and Supplementary 1). Pathway Analysis of upregulated genes showed AGE-RAGE and p5**3**  Supplementary Information 3
Genes (12): ATXN1 BRD1 FGFR4 GNA13 HAS3 LIFR NR2E1 PPP2R5B RABGAP1L REEP3 SP100 TOR1B

Column: 41598_2023_30892_MOESM3_ESM.xlsx-GSE44770-Unnamed_651
Caption: infection (Fig. 1a and Supplementary 1). Pathway Analysis of upregulated genes showed AGE-RAGE and p5**3**  Supplementary Information 3
Genes (12): BCL2L11 BCL3 BTBD9 COQ10B ENTR1 FLNC GADD45B LMO7 MINDY2 PKD2 UTF1 ZCCHC3

Column: 41598_2023_30892_MOESM3_ESM.xlsx-GSE44770-Unnamed_652
Caption: infection (Fig. 1a and Supplementary 1). Pathway Analysis of upregulated genes showed AGE-RAGE and p5**3**  Supplementary Information 3
Genes (12): ACYP1 AIF1 ATXN7 BCL11B CSMD1 DDAH2 ELAVL2 FGFR3 GNL1 HOPX MAPK3 SLC26A9

Column: 41598_2023_30892_MOESM3_ESM.xlsx-GSE44770-Unnamed_653
Caption: infection (Fig. 1a and Supplementary 1). Pathway Analysis of upregulated genes showed AGE-RAGE and p5**3**  Supplementary Information 3
Genes (12): ATP1B1 B3GAT3 COPZ1 GSX2 NF2 NOL6 PARVA SCRT1 SOCS6 SPRED2 THRAP3 ZSCAN2

Column: 41598_2023_30892_MOESM3_ESM.xlsx-GSE44770-Unnamed_654
Caption: infection (Fig. 1a and Supplementary 1). Pathway Analysis of upregulated genes showed AGE-RAGE and p5**3**  Supplementary Information 3
Genes (12): BMPR1A CNOT8 LRFN3 NCOR2 PDIA4 PURB RNF207 SAMD4A SGTA SPRED1 ZNF664 ZWINT

Column: 41598_2023_30892_MOESM3_ESM.xlsx-GSE44770-Unnamed_655
Caption: infection (Fig. 1a and Supplementary 1). Pathway Analysis of upregulated genes showed AGE-RAGE and p5**3**  Supplementary Information 3
Genes (12): AKT1S1 CNOT4 GPR50 ITPKC LRRTM3 MCM7 MTHFD1L MUS81 PHOSPHO1 SOCS5 TPX2 USP28

Column: 41598_2023_30892_MOESM3_ESM.xlsx-GSE44770-Unnamed_656
Caption: infection (Fig. 1a and Supplementary 1). Pathway Analysis of upregulated genes showed AGE-RAGE and p5**3**  Supplementary Information 3
Genes (12): AFTPH BRPF3 COL4A1 CUX1 LRATD1 LRFN2 PPP2R5E PSMB9 SPRED2 TYW2 WDR1 WEE1

Column: 41598_2023_30892_MOESM3_ESM.xlsx-GSE44770-Unnamed_657
Caption: infection (Fig. 1a and Supplementary 1). Pathway Analysis of upregulated genes showed AGE-RAGE and p5**3**  Supplementary Information 3
Genes (12): ATM CAPN10 CDK8 HAGH HEYL LMNA MCF2L NFKB1 SPRED1 TBL1XR1 TUBB2A ZC3H4

Column: 41598_2023_30892_MOESM3_ESM.xlsx-GSE44770-Unnamed_658
Caption: infection (Fig. 1a and Supplementary 1). Pathway Analysis of upregulated genes showed AGE-RAGE and p5**3**  Supplementary Information 3
Genes (12): ABCC4 B4GALT5 DBP INVS LHX2 MTF1 PTPN22 RAI14 STK24 TMEM54 UBTD1 XPNPEP3

Column: 41598_2023_30892_MOESM3_ESM.xlsx-GSE44770-Unnamed_659
Caption: infection (Fig. 1a and Supplementary 1). Pathway Analysis of upregulated genes showed AGE-RAGE and p5**3**  Supplementary Information 3
Genes (12): BAX COPS2 EXOC4 LIMD1 LPL NT5M SIX4 TLCD4 TREM1 TSEN34 USP48 ZNF655

Column: 41598_2023_30892_MOESM3_ESM.xlsx-GSE44770-Unnamed_660
Caption: infection (Fig. 1a and Supplementary 1). Pathway Analysis of upregulated genes showed AGE-RAGE and p5**3**  Supplementary Information 3
Genes (12): ARHGAP18 CCDC90B DCPS H2BC15 MACROH2A1 NFE2L2 OPA1 REEP2 RTL4 SCLY SIX5 SPSB4

Column: 41598_2023_30892_MOESM3_ESM.xlsx-GSE44770-Unnamed_661
Caption: infection (Fig. 1a and Supplementary 1). Pathway Analysis of upregulated genes showed AGE-RAGE and p5**3**  Supplementary Information 3
Genes (12): BCL3 DCC DTX4 HLA-DQB1 HR LPIN2 PIP4P1 POMT2 PSD4 RANBP2 RYR3 TOPBP1

Column: 41598_2023_30892_MOESM3_ESM.xlsx-GSE48350-simpleName
Caption: infection (Fig. 1a and Supplementary 1). Pathway Analysis of upregulated genes showed AGE-RAGE and p5**3**  Supplementary Information 3
Genes (43): AR ATF2 BRCA1 CEBPB CEBPD CHD1 CREB1 E2F1 E2F6 EGR1 ELF1 ERG FLI1 GABPA GATA1 MAX MYC NFYA NFYB NR2C2 NRF1 PBX3 RCOR1 REST RFX5 RUNX1 SALL4 SIN3A SP1 SP2 SPI1 STAT3 TAF1 TCF3 TCF7L2 UBTF USF1 USF2 YY1 ZBTB33 ZBTB7A ZMIZ1 ZNF384

Column: 41598_2023_30892_MOESM3_ESM.xlsx-GSE48350-enrichedTargets
Caption: infection (Fig. 1a and Supplementary 1). Pathway Analysis of upregulated genes showed AGE-RAGE and p5**3**  Supplementary Information 3
Genes (25): ALKBH3 ATF1 ATF2 ATP5F1C CMAS FHOD3 GMFB GPATCH2 ITSN1 ITSN2 JRK MAML1 MPG OGFOD3 PGAP2 PGAP3 POP7 RB1 SCOC SLC35B4 SLC46A3 TDRKH TFRC VPS29 ZNF175

Column: 41598_2023_30892_MOESM3_ESM.xlsx-GSE48350-Unnamed_7
Caption: infection (Fig. 1a and Supplementary 1). Pathway Analysis of upregulated genes showed AGE-RAGE and p5**3**  Supplementary Information 3
Genes (26): ALKBH7 ARPC5L ATF2 CLPB CMAS DCAF5 EHMT1 ENO1 FAM110C GMFB HNRNPU ITSN1 ITSN2 JRK KIAA1586 POP1 POP4 POP7 PWWP2B SLC4A1AP TFRC TMEM97 TSEN54 VPS29 ZC3H12C ZFYVE1

Column: 41598_2023_30892_MOESM3_ESM.xlsx-GSE48350-Unnamed_8
Caption: infection (Fig. 1a and Supplementary 1). Pathway Analysis of upregulated genes showed AGE-RAGE and p5**3**  Supplementary Information 3
Genes (35): ACTB ALKBH5 ALKBH6 ALKBH7 ANKFY1 ARL6IP1 ATP5F1C BACH2 BBX CAPNS1 CPNE4 GCC2 GMFB GPATCH4 HNRNPU ITSN1 JRK NDST2 PGAP2 POP1 POP4 POP7 PRKAB1 PWWP2B RBPJ SCAMP5 SLC4A1AP SMC4 TES TFRC TMEM97 TSEN54 UXS1 ZNF174 ZNF292

Column: 41598_2023_30892_MOESM3_ESM.xlsx-GSE48350-Unnamed_9
Caption: infection (Fig. 1a and Supplementary 1). Pathway Analysis of upregulated genes showed AGE-RAGE and p5**3**  Supplementary Information 3
Genes (35): ALKBH3 ALKBH6 ARPC5L CLPB DCAF5 DCAF8 EHMT1 ENDOV FAM110A GPATCH3 HNRNPU HS6ST2 IKZF1 ITSN1 KIAA1586 MSANTD4 MTHFD1 NARS1 NDST2 NOC2L NUB1 PGAP2 POP1 PSMD2 PWWP2A RETREG2 SAMD10 SAMD12 STMN2 TACO1 TESK1 TFRC TMEM88 WDR89 ZNF292

Column: 41598_2023_30892_MOESM3_ESM.xlsx-GSE48350-Unnamed_10
Caption: infection (Fig. 1a and Supplementary 1). Pathway Analysis of upregulated genes showed AGE-RAGE and p5**3**  Supplementary Information 3
Genes (37): ABHD11 ADARB1 ALKBH3 ALKBH5 ANKFY1 ARAF CAPNS1 DCAF5 ENDOV FAM110A FGFR1OP2 GHITM GIMAP1 GJA1 GLS IKZF2 ITSN1 MAML1 MEF2A MYC NOC2L PGAP6 PHB2 PKNOX1 POP1 POP4 PSMD3 RETREG2 SLBP STMN3 TFRC TPGS1 WLS ZFYVE1 ZFYVE28 ZMIZ1 ZNF292

Column: 41598_2023_30892_MOESM3_ESM.xlsx-GSE48350-Unnamed_11
Caption: infection (Fig. 1a and Supplementary 1). Pathway Analysis of upregulated genes showed AGE-RAGE and p5**3**  Supplementary Information 3
Genes (34): ALKBH5 ALKBH7 ANKFY1 ARAF ATP5F1C CEP95 DCAF6 EIF4ENIF1 ENDOV ENO1 EPRS1 FGFR1OP2 FNBP4 GLDC GTSE1 HTR7 MAP3K8 MEF2A MTERF1 NFU1 PKNOX2 PRKACA PSMD3 PSMD7 PSMD9 RBPJ SCAMP5 SHMT1 STARD3 STMN1 TMEM97 TSEN54 TXNDC15 UBASH3B

Column: 41598_2023_30892_MOESM3_ESM.xlsx-GSE48350-Unnamed_12
Caption: infection (Fig. 1a and Supplementary 1). Pathway Analysis of upregulated genes showed AGE-RAGE and p5**3**  Supplementary Information 3
Genes (36): ABHD13 ALKBH7 ANKFY1 AP1S1 CAPNS1 CD2AP CHAC1 DNTTIP1 ENDOG ENDOV FGFR1OP2 FNBP4 FRS3 GTSE1 HNRNPR HPCAL1 KIAA1586 LACTB MYC PRKACA PSMD7 PSMD8 PWWP2A RBFOX1 RETREG2 RNASE4 RRP9 SMC3 SMC5 STARD3 TFG TSEN54 ZFP36 ZFYVE1 ZNF22 ZNF292

Column: 41598_2023_30892_MOESM3_ESM.xlsx-GSE48350-Unnamed_13
Caption: infection (Fig. 1a and Supplementary 1). Pathway Analysis of upregulated genes showed AGE-RAGE and p5**3**  Supplementary Information 3
Genes (38): AKT2 ALKBH3 ALKBH5 ALKBH6 ANKFY1 ASPHD1 BBX CAPNS1 CCNL1 CEP95 CSNK2A1 DIP2A DNTTIP1 DPYSL4 EARS2 FNBP4 GPATCH2 GPATCH3 HERC1 MEF2C MSANTD4 NDST2 NLRX1 PKNOX1 PRKAB1 PRKACA PSMD1 PSMD7 PSMD9 PWWP2A RBFOX1 RETREG3 RFX2 RPS14 RUFY1 SCAMP5 SCO1 ZC3HAV1

Column: 41598_2023_30892_MOESM3_ESM.xlsx-GSE48350-Unnamed_14
Caption: infection (Fig. 1a and Supplementary 1). Pathway Analysis of upregulated genes showed AGE-RAGE and p5**3**  Supplementary Information 3
Genes (37): AKT2 CAPN1 CDIP1 DHX57 DMAC2 DPYSL4 EHMT1 FGFR1OP2 FNBP4 GLE1 HCRT HDGFL2 HPCAL1 IL6R MIA2 MTERF1 MTHFD1 MYC PPP4R4 PRKAB1 PSMD4 PSMD6 PSME3 PWWP2A RBPJ RNASE6 SAMD14 SAR1A SCAMP3 SCO1 SETMAR TMEM97 TRIM25 TSPYL2 TSTD1 ZC3H12C ZNF10

Column: 41598_2023_30892_MOESM3_ESM.xlsx-GSE48350-Unnamed_15
Caption: infection (Fig. 1a and Supplementary 1). Pathway Analysis of upregulated genes showed AGE-RAGE and p5**3**  Supplementary Information 3
Genes (39): AKT2 ALKBH5 ALKBH7 ANKFY1 ATF5 BAZ2B BCR CACNA2D3 DCAF6 DDIT4 EML4 EWSR1 FGFR1OP2 FNBP4 FRS3 GABARAPL2 H2AC6 HDGFL2 JAG2 LARS2 MPRIP ORAI3 PKNOX1 PRKAB1 PRKAR1A PSMD3 REV1 RNASE6 SAMD10 SEPHS1 SLC12A6 SMC4 SUPT20H TMEM126A TRIM24 TSPYL1 UQCRC2 WDR74 ZMIZ1

Column: 41598_2023_30892_MOESM3_ESM.xlsx-GSE48350-Unnamed_16
Caption: infection (Fig. 1a and Supplementary 1). Pathway Analysis of upregulated genes showed AGE-RAGE and p5**3**  Supplementary Information 3
Genes (41): ABT1 BBX BSN CSPP1 DCAF6 DDIT4 EIF2AK1 ENDOV EWSR1 FGFR1OP2 GTSE1 HDHD2 HPCAL4 KPNA4 MED1 MIA2 MPRIP MTERF1 MTHFD1 PKNOX1 PRKAB1 PRKACA PRKACB PSMD2 PSMD8 RABL3 RBFOX1 RBPJ RFX2 RNASE4 RUFY1 RUFY2 SCAMP3 SEC62 SLBP SOX12 TBC1D22A TFR2 TMEM126B ZC3HAV1 ZNF565

Column: 41598_2023_30892_MOESM3_ESM.xlsx-GSE48350-Unnamed_17
Caption: infection (Fig. 1a and Supplementary 1). Pathway Analysis of upregulated genes showed AGE-RAGE and p5**3**  Supplementary Information 3
Genes (38): AGFG1 AKT2 CACNA2D4 CHID1 DDIT4 ELK4 EML4 EPB41L2 EWSR1 FNBP4 FRS3 GTPBP1 LRRC37B LUC7L MIA2 MPPE1 MPRIP NISCH ORAI3 PBX3 PELO PHKA2 PRKACA PRKAR1B PSMD7 PSME3 PWWP2A RAB2A RBFOX2 SAMD10 SCAMP5 SF1 SHMT2 SLBP SOX12 TMEM126A WDR74 ZMIZ1

Column: 41598_2023_30892_MOESM3_ESM.xlsx-GSE48350-Unnamed_18
Caption: infection (Fig. 1a and Supplementary 1). Pathway Analysis of upregulated genes showed AGE-RAGE and p5**3**  Supplementary Information 3
Genes (44): AASDH ABT1 ACSL1 AR ARID5B ARL6IP6 ARMC1 BAZ2A BBX CD2AP CDCA3 CHGB DCAF7 DDIT4 DDX18 EID1 ENDOG FRS3 GABARAPL2 GTSE1 LNPEP LUC7L MRPS18A MTHFD1 ORAI2 PADI2 PIP4K2B PIP5K1B PKNOX1 PLBD2 PSMD2 PSME3 RABL3 RUFY1 SCO1 SEC63 SF1 SHMT2 TFR2 UNC5D ZFYVE27 ZMIZ1 ZNF10 ZNF276

Column: 41598_2023_30892_MOESM3_ESM.xlsx-GSE48350-Unnamed_19
Caption: infection (Fig. 1a and Supplementary 1). Pathway Analysis of upregulated genes showed AGE-RAGE and p5**3**  Supplementary Information 3
Genes (39): ABCB8 ADAMTS17 AGAP2 AKT2 ALG3 ARMC9 BRD3OS CD2AP CLPX DIP2B EML6 FAM111A FAR2 GTPBP2 HMBS LARS2 MED6 MNX1 MPPE1 MTHFD1 MTMR1 NUDT12 ORAI3 PBX3 PRKACA PRKAR1A PRKCI PSMD1 PSMD3 PWWP2A RELCH RUFY1 SAR1A SF1 SRRM3 TMEM126A TMEM126B TSEN54 TTC21A

Column: 41598_2023_30892_MOESM3_ESM.xlsx-GSE48350-Unnamed_20
Caption: infection (Fig. 1a and Supplementary 1). Pathway Analysis of upregulated genes showed AGE-RAGE and p5**3**  Supplementary Information 3
Genes (40): AASDH ACOT7 ATF5 BROX CDIP1 CLDN9 DDIT4 DDX10 EID2 EXD3 FGFR1OP2 FNBP4 GABARAPL2 KCTD2 KNSTRN LARS2 LNPEP LZTFL1 MEF2A MNX1 MPPE1 MRPL17 MTERF3 MTMR4 OAZ1 ORAI2 ORAI3 PKNOX1 PRKACA PWWP2A RNF114 SAR1A SCO1 SKAP2 SLBP SLC5A9 STRN TPD52 ZC2HC1A ZNF274

Column: 41598_2023_30892_MOESM3_ESM.xlsx-GSE48350-Unnamed_21
Caption: infection (Fig. 1a and Supplementary 1). Pathway Analysis of upregulated genes showed AGE-RAGE and p5**3**  Supplementary Information 3
Genes (42): ABCB8 ANKFY1 ARMC7 BAZ2A CDCA3 CDIP1 CLOCK COG3 DDIT4 EPHA7 EXD3 FDX1 GABARAPL2 HDGFL2 HSPH1 LARS2 MED1 MTHFD1 MTMR3 NISCH ORAI2 ORAI3 PBX3 PPFIBP1 PRKACB RFX2 RFX4 RPL24 SAR1A SCAMP2 SF1 SFXN2 SLBP SRRM4 TMEM126A TMEM126B VPS36 WDR81 WSB2 ZC3HAV1 ZNF25 ZNF26

Column: 41598_2023_30892_MOESM3_ESM.xlsx-GSE48350-Unnamed_22
Caption: infection (Fig. 1a and Supplementary 1). Pathway Analysis of upregulated genes showed AGE-RAGE and p5**3**  Supplementary Information 3
Genes (41): AASDH ATF7 CDCA3 CTC1 DDIT4 DUS3L EIF1AX FAR2 FASN FNBP4 GIGYF2 HUS1 KCNC4 LARS2 LNPEP MED1 MRPL13 MTHFD1 MTMR4 PADI2 PLA2G6 PRKAB1 PRKACA PRKCI PRPSAP1 PSMD4 RABL3 RPL24 SAR1A SCAF11 SF1 SLC5A3 TMEM126A UNC13A UQCRC2 WDR74 WDR82 YME1L1 ZC3HAV1 ZFYVE21 ZNF26

Column: 41598_2023_30892_MOESM3_ESM.xlsx-GSE48350-Unnamed_23
Caption: infection (Fig. 1a and Supplementary 1). Pathway Analysis of upregulated genes showed AGE-RAGE and p5**3**  Supplementary Information 3
Genes (39): ACOT7 ACSL6 ATF5 ATRIP CDCA3 CDIP1 CHID1 CIAO1 CSNK2A1 DDIT4 DNAAF6 FNBP4 GANC GRWD1 HDGFL2 HMGXB3 KDM8 KNSTRN MAGOHB MRPL10 MRPL17 MTERF3 MTHFD2L PBX3 PLA2G6 PLBD2 PRKCB SFMBT2 SLBP SLC30A10 TMEM126B TPRG1L TSPYL1 VOPP1 YME1L1 ZMIZ1 ZNF24 ZNF277 ZNF496

Column: 41598_2023_30892_MOESM3_ESM.xlsx-GSE48350-Unnamed_24
Caption: infection (Fig. 1a and Supplementary 1). Pathway Analysis of upregulated genes showed AGE-RAGE and p5**3**  Supplementary Information 3
Genes (39): AASDH ATG7 ATRIP BBX COPS7A CYP2E1 DNAAF2 DUSP1 EIF5 EPB41L1 EXD3 FASN GATA2 GTPBP4 HPCAL4 MAPK8IP2 MED12 MRPL12 MRPL27 PIH1D1 PLBD2 POLR1G PRKCE PRPF38B PRR11 PRR13 RBFOX1 RFX2 SF1 SHMT2 SKAP2 TMEM126A TTYH3 UNC5B UQCRC1 VPS28 ZNF24 ZNF25 ZNF26

Column: 41598_2023_30892_MOESM3_ESM.xlsx-GSE48350-Unnamed_25
Caption: infection (Fig. 1a and Supplementary 1). Pathway Analysis of upregulated genes showed AGE-RAGE and p5**3**  Supplementary Information 3
Genes (41): ABCB8 AGAP2 ALG14 ANAPC13 ANK2 ATRIP BTF3L4 CIAO1 DUS3L ERP29 GABRG2 GATA1 GLCE IFT140 JUN LARP7 LETMD1 MAP1S MED7 MTMR9 OAZ1 PANX1 PHKA2 PI4K2A PLBD2 PRPF38B PRPSAP1 PSMF1 PWWP2A RABL3 RBFOX2 RNF121 SCAMP2 SFXN4 SHMT1 SLBP TBL2 ZFYVE21 ZNF25 ZNF26 ZNF276

Column: 41598_2023_30892_MOESM3_ESM.xlsx-GSE48350-Unnamed_26
Caption: infection (Fig. 1a and Supplementary 1). Pathway Analysis of upregulated genes showed AGE-RAGE and p5**3**  Supplementary Information 3
Genes (42): ADAMTS14 ANK3 ARID5B ATF7 ATG12 BAZ2A CIAO1 COPS7A CUL2 DNTTIP1 EIF1 GSTO1 HDGFL2 IFT88 LNPEP LYN LYPD6 MACF1 MAPK8IP1 MRPL14 MRPL15 MRPL16 MTHFD1 MTMR3 MTMR6 MTMR9 NCAPH2 NLRX1 PKIA PLA2G6 PRKCE PRPF38B RHOT2 S100A4 SEH1L SFXN2 SKAP2 SMPD3 TSPYL4 VPS28 VPS35 WDR74

Column: 41598_2023_30892_MOESM3_ESM.xlsx-GSE48350-Unnamed_27
Caption: infection (Fig. 1a and Supplementary 1). Pathway Analysis of upregulated genes showed AGE-RAGE and p5**3**  Supplementary Information 3
Genes (42): AARS2 AASDH AGAP3 ASPHD1 ATG7 BAZ2B BLTP3A BTBD10 CLPX CYB5R1 DDX11 EIF2AK1 ENOPH1 EPB41L5 EWSR1 FRS3 HDGFL2 LARP7 MED14 MED4 MLLT11 MTMR4 MTMR9 NAPEPLD NCAPH2 NEDD4L OAZ1 ORAI3 PIP5K1B PLA2G6 PPA2 PRKACA RDH11 RNF121 RNF214 SCO1 SHMT1 SLC5A3 TARS1 TEX10 TMEM126B ZNF25

Column: 41598_2023_30892_MOESM3_ESM.xlsx-GSE48350-Unnamed_28
Caption: infection (Fig. 1a and Supplementary 1). Pathway Analysis of upregulated genes showed AGE-RAGE and p5**3**  Supplementary Information 3
Genes (39): ACOT8 ANAPC15 ARF4 ARPP19 ASPHD1 ATRIP BAZ2A COPS7A DDIT4 DUSP1 EIF1 FASN GIGYF2 GLG1 LARP7 LNPEP LYN MED13 MRPL12 MRPL30 MYNN PADI2 PPARGC1B PRKCD RHOT2 RNF214 RUNX3 SF1 TBPL1 TCERG1L TEX14 TEX26 THY1 TMEM126A TOR1AIP2 TPRG1L TTLL11 VPS26B WDR77

Column: 41598_2023_30892_MOESM3_ESM.xlsx-GSE48350-Unnamed_29
Caption: infection (Fig. 1a and Supplementary 1). Pathway Analysis of upregulated genes showed AGE-RAGE and p5**3**  Supplementary Information 3
Genes (40): ADAMTS10 AGAP3 ARPP19 ATF7 BAZ2B CCZ1B CD2AP CIAO1 COPS7A CSTF3 DLX1 DNAAF3 EIF6 EXOC6B FLI1 GALNT17 HIF1A IFT140 KLHL12 LARP4 MRPL20 MTMR12 PIP5K1A PLBD2 PLSCR1 PRPF38B PRPSAP1 PSME3 RFX2 RFX4 RHOT2 SKA2 SLBP SMPD1 TBL3 TBPL1 TDP1 VPS26A YME1L1 ZC3HAV1

Column: 41598_2023_30892_MOESM3_ESM.xlsx-GSE48350-Unnamed_30
Caption: infection (Fig. 1a and Supplementary 1). Pathway Analysis of upregulated genes showed AGE-RAGE and p5**3**  Supplementary Information 3
Genes (43): ACTR3B ADPRM AGPS ARMC7 ATF5 ATF7 BAZ2B CDCA3 CS CTR9 DDIT4 DYNC2LI1 FLI1 GLG1 GRPEL1 JAK2 JUN LARP4 LY9 MRPL15 MTERF4 MTHFD1 MYCN PIP5K1A PLA2G6 PPP3R1 PRKAG1 PRPF38B PSMG1 PUSL1 RFX2 RNF213 RUFY3 SF1 SFXN2 SKA2 SLBP STRN TEX10 UBB UQCRC2 ZNF24 ZNF34

Column: 41598_2023_30892_MOESM3_ESM.xlsx-GSE48350-Unnamed_31
Caption: infection (Fig. 1a and Supplementary 1). Pathway Analysis of upregulated genes showed AGE-RAGE and p5**3**  Supplementary Information 3
Genes (40): ADAMTS10 ANAPC13 ARF4 ATF7 ATG7 ATP5PF ATRIP BLOC1S3 BTBD10 DZIP3 EIF4EBP2 EIF5 ENOPH1 EPB41L2 GRIN2A HDGFL2 IDI1 KIAA1143 MAGOHB MRPL11 MTERF3 NCAPH2 NOX5 OSER1 PARD3 PBX3 PI4K2A PIGQ PIP5K1A PLA2G6 PRDX5 RDH11 RPL24 SCN8A SDHAF1 SHMT1 TUBA1C WDR74 ZNF25 ZNF276

Column: 41598_2023_30892_MOESM3_ESM.xlsx-GSE48350-Unnamed_32
Caption: infection (Fig. 1a and Supplementary 1). Pathway Analysis of upregulated genes showed AGE-RAGE and p5**3**  Supplementary Information 3
Genes (42): AGO3 ARF4 ARHGAP9 ATF7 BEX1 BTBD10 CDCA3 CEP72 CHST11 CYB5R1 EIF2AK1 ENY2 FDFT1 FRS3 GIGYF2 HMBS IRAG1 KAT6A KCNMB2 LARP7 LNPEP MAGOHB MRPL27 MTERF4 MTMR12 PCMTD1 PKIB PPARGC1B PRPSAP1 RAPGEF3 RDH11 RDH13 SEH1L SF1 SLBP SLC39A13 SNX12 TPRG1L TRMT2A TUBA1B UBE2F ZFYVE21

Column: 41598_2023_30892_MOESM3_ESM.xlsx-GSE48350-Unnamed_33
Caption: infection (Fig. 1a and Supplementary 1). Pathway Analysis of upregulated genes showed AGE-RAGE and p5**3**  Supplementary Information 3
Genes (42): ABCB8 ACHE ADAMTS18 ATAD5 ATP5ME ATXN7L3B BAZ1A CDCA3 CDK19 CHST11 CHST15 CTC1 CTR9 DUSP5 EIF1 EPHA10 FAM111A HDGFL2 HEXA HMGXB3 HYOU1 IL6ST KIAA0319L LNPEP MED16 MOV10 MRPL40 NOLC1 PIGQ PIGT PIP5K1A PLA2G6 PRDX3 PRKAB1 PRPF38B PSMF1 PUSL1 SAR1A TBL3 TLN1 YARS1 ZNF34

Column: 41598_2023_30892_MOESM3_ESM.xlsx-GSE48350-Unnamed_34
Caption: infection (Fig. 1a and Supplementary 1). Pathway Analysis of upregulated genes showed AGE-RAGE and p5**3**  Supplementary Information 3
Genes (41): AK3 APOOL ARHGAP1 ATAD2 CNOT6L COPS7A DLGAP1 FAM111A HCRT HMGXB3 HSPA9 JAG2 JUN KCNMB2 KNSTRN LARP4 LRPAP1 MAGOHB MED15 MOV10 MTMR4 MYNN NYAP2 PIP5K1A PKIB PPFIBP1 PRDX2 PRKAG1 PRPF38B PTPMT1 PTRH2 SCAMP1 SFXN2 SH3BGRL3 SLC27A2 SNX4 TBL2 TBL3 TSPYL4 ZNF384 ZNHIT3

Column: 41598_2023_30892_MOESM3_ESM.xlsx-GSE48350-Unnamed_35
Caption: infection (Fig. 1a and Supplementary 1). Pathway Analysis of upregulated genes showed AGE-RAGE and p5**3**  Supplementary Information 3
Genes (38): ABCB8 AGO3 ARHGAP1 BLOC1S6 CD2AP CLUL1 DHX35 DUSP1 DZIP3 FASN GOT1 GPR12 GTF2IRD2 GTPBP1 HOXC5 IGSF6 JAK2 JUN L2HGDH LAS1L MRPL12 MRPL42 MTERF3 MTMR4 NCAPH2 PHB1 PPARGC1B RDH11 RNF213 S100A10 SF1 SNX10 TARBP1 TBL3 TUBA1C VPS28 VTI1A ZNHIT3

Column: 41598_2023_30892_MOESM3_ESM.xlsx-GSE48350-Unnamed_36
Caption: infection (Fig. 1a and Supplementary 1). Pathway Analysis of upregulated genes showed AGE-RAGE and p5**3**  Supplementary Information 3
Genes (40): ABCA1 ABCA3 APPL1 BAZ1A BBIP1 CBX4 CDK17 CHST6 DPH2 EML4 FDFT1 GNG10 HYOU1 JAG2 LAS1L LDHA MED14 MED15 MRPL24 MRPL27 MTERF4 MTMR4 MYBBP1A NCAPH2 PCBP2 PDE1B PIP5K1A PRDX5 PRKAG1 RAPGEF3 SAR1A SFXN2 SFXN3 SKAP2 STRN TUBA1B TUBA1C UPF3A VPS11 WDR81

Column: 41598_2023_30892_MOESM3_ESM.xlsx-GSE48350-Unnamed_37
Caption: infection (Fig. 1a and Supplementary 1). Pathway Analysis of upregulated genes showed AGE-RAGE and p5**3**  Supplementary Information 3
Genes (40): AGO3 ATRIP AVL9 CADM3 CDK17 CLPP DUSP5 DZIP3 ERI3 FAM111A FASTK GLIS3 GRPEL1 HYOU1 JAG1 JOSD1 KDM8 KIAA0319L LARP7 LDHA MRPL27 MRPL40 MTMR12 NAA50 NR1D2 PKIG PLA2G6 PRPSAP1 RDX SARNP SCAP SLC39A13 SNUPN SNX17 TRUB2 TUBA1B UBE2J1 XRCC5 ZNF148 ZNF48

Column: 41598_2023_30892_MOESM3_ESM.xlsx-GSE48350-Unnamed_38
Caption: infection (Fig. 1a and Supplementary 1). Pathway Analysis of upregulated genes showed AGE-RAGE and p5**3**  Supplementary Information 3
Genes (40): ACHE ACTL6A ATF7 ATL3 CADM1 COL1A1 CSTF1 DDIT4 DUSP2 DZIP3 EEA1 ENOPH1 FASN FOS HEXA JAG2 JAK2 JUN KLHL24 MLLT11 MRPL12 MRPL24 N4BP1 NAA50 NEBL NKRF PCMTD2 PHF20L1 PRKAG1 RHOT2 RIMKLA SELENOI SFXN2 SNX15 STRIP2 STRN TP53BP2 TWF1 ZNF143 ZNF384

Column: 41598_2023_30892_MOESM3_ESM.xlsx-GSE48350-Unnamed_39
Caption: infection (Fig. 1a and Supplementary 1). Pathway Analysis of upregulated genes showed AGE-RAGE and p5**3**  Supplementary Information 3
Genes (40): ADRB2 ARHGAP1 ATP6V0A1 CCDC6 CIAO1 CS DUSP1 DUSP5 EDEM1 FBXO32 GPR12 GRPEL1 LGMN LRRC43 MAD2L1BP MED19 MRPL21 MRPL30 MRPL45 NCAPG2 NIP7 NXPH1 PBX3 PHC1 PRPF38B PRR11 RNPC3 SCN3B SEC14L1 SFXN1 SH3BGRL3 SLC39A10 SLC7A6 SNX11 SURF6 TBL3 TMEM126A TUBA1C VPS11 ZNF34

Column: 41598_2023_30892_MOESM3_ESM.xlsx-GSE48350-Unnamed_40
Caption: infection (Fig. 1a and Supplementary 1). Pathway Analysis of upregulated genes showed AGE-RAGE and p5**3**  Supplementary Information 3
Genes (40): AGO3 BTG1 CDC7 CIAO1 CS CTBS DDA1 DUSP1 EIF1 EPS15L1 FIGNL1 FLI1 GAR1 HOMER1 HSPH1 IRAG1 JUN KCNG3 KIAA0319L KIAA1143 MED29 MRPL28 MRPL30 MRPL36 NCAPG2 NDUFV3 NOC4L OFD1 OSBPL11 PBX3 PLD1 PRKAG1 PTRH2 SCAP SIRT2 SLC39A10 SNX11 VOPP1 ZNF142 ZNF143

Column: 41598_2023_30892_MOESM3_ESM.xlsx-GSE48350-Unnamed_41
Caption: infection (Fig. 1a and Supplementary 1). Pathway Analysis of upregulated genes showed AGE-RAGE and p5**3**  Supplementary Information 3
Genes (43): ADAMTS17 ARHGAP1 ATF5 ATP6V0A1 BDH1 CDCA3 DHFR DUSP3 EIF1 FAM111A HNRNPD HSPH1 ISG20 KCNMB2 KIAA0319L L1CAM L2HGDH LARP4 LPP LYPLA1 MAD2L1BP MAGOHB MAP4 MED13 MED15 MESD MRPL28 MRPL45 MTMR12 NDFIP1 NSUN6 PRPF38B PSMA1 PSMG1 PTRH2 RIF1 SDAD1 SFXN2 SMPD2 TBL3 ZNF34 ZNF44 ZSCAN12

Column: 41598_2023_30892_MOESM3_ESM.xlsx-GSE48350-Unnamed_42
Caption: infection (Fig. 1a and Supplementary 1). Pathway Analysis of upregulated genes showed AGE-RAGE and p5**3**  Supplementary Information 3
Genes (37): ABCB8 ACD ATG7 AVL9 BBIP1 BTBD10 CDC42EP4 CHAF1A CNTLN DDA1 DTNB DUS3L DUSP1 DUSP2 DUSP5 EIF1 ERGIC3 KRCC1 MECOM MED14 MED19 MLLT11 MOV10 MTERF3 MYO6 NAA50 NRAS PAFAH1B1 PDCD5 PKIG PPFIBP1 RIC8B SFXN2 SIRT1 SNX11 SZRD1 TMEM106A

Column: 41598_2023_30892_MOESM3_ESM.xlsx-GSE48350-Unnamed_43
Caption: infection (Fig. 1a and Supplementary 1). Pathway Analysis of upregulated genes showed AGE-RAGE and p5**3**  Supplementary Information 3
Genes (42): ATAD2 ATRIP BARD1 CACUL1 CDC6 CHAF1A CNOT6L CPEB3 EDEM1 ENOPH1 EZH1 FASN GOLIM4 GSTO2 HNRNPF ICMT KANK2 KNOP1 LAS1L LNPEP MED14 MED15 MED16 MOV10 NFATC4 NFKBIA NKX2-1 PHF1 PKIA PLBD2 PPFIBP1 PSMG3 PTPMT1 PTPRN2 RAPGEF5 RTN4 TEX10 TLNRD1 TP53I13 TRUB1 UTP25 ZNF48

Column: 41598_2023_30892_MOESM3_ESM.xlsx-GSE48350-Unnamed_44
Caption: infection (Fig. 1a and Supplementary 1). Pathway Analysis of upregulated genes showed AGE-RAGE and p5**3**  Supplementary Information 3
Genes (42): ABCB11 ATL3 BCL6 CENPF CTC1 DDA1 DUSP3 EIF1 EIF5 ELOVL5 ENOPH1 FAM78B FASN FXYD6 GGA2 GPN1 H2BC21 HEXA LAPTM4B LGMN LIN52 MED10 MTMR4 N4BP2 NAPEPLD NRBF2 NSUN4 NUP155 OGDH OSBPL11 PAFAH1B1 PELI1 PSMG1 SELENOI TBL3 TEX14 TMEM53 TMEM9B TRUB2 ZFP36L1 ZNF143 ZNF395

Column: 41598_2023_30892_MOESM3_ESM.xlsx-GSE48350-Unnamed_45
Caption: infection (Fig. 1a and Supplementary 1). Pathway Analysis of upregulated genes showed AGE-RAGE and p5**3**  Supplementary Information 3
Genes (44): AP2S1 ARF3 ARHGAP9 ATL1 BHLHE41 DUSP1 DUSP3 ECHS1 FASN FERMT2 FNTB HMOX2 HNRNPF HNRNPL IFT140 L2HGDH LAS1L LEO1 LIN52 MED10 MLLT11 MYBBP1A NCAPH2 NLRX1 OGG1 PGAM1 PIGS PPFIBP1 PQBP1 PRELID1 PRORP PRPF38B PTRH2 SFXN3 SFXN4 SIRT3 SKA2 SLC39A13 SOCS2 SPTBN1 ST8SIA3 TMA7 TNFSF9 ZNF473

Column: 41598_2023_30892_MOESM3_ESM.xlsx-GSE48350-Unnamed_46
Caption: infection (Fig. 1a and Supplementary 1). Pathway Analysis of upregulated genes showed AGE-RAGE and p5**3**  Supplementary Information 3
Genes (45): ANO10 APEX1 ARF4 ARHGAP5 BLOC1S3 CLTC CTC1 DGAT2 DUSP1 DUSP5 EIF5 EIF6 ELOVL6 GSTO1 HYOU1 IARS1 ICMT L1CAM LARP4 LDHB MED12 MED29 MRPL30 MRPL36 MRPL44 NCAPH2 NOC4L PIGT PSMG4 PTK2 RAB27A RABAC1 RAD17 SHMT1 SIRT1 SRP54 SZRD1 TCP11L2 TDP1 TRUB1 TUBA1A URM1 VAMP4 ZNF384 ZNF57

Column: 41598_2023_30892_MOESM3_ESM.xlsx-GSE48350-Unnamed_47
Caption: infection (Fig. 1a and Supplementary 1). Pathway Analysis of upregulated genes showed AGE-RAGE and p5**3**  Supplementary Information 3
Genes (40): ARHGAP5 CDK16 CDK19 DUSP3 EMP3 EZH1 FAM111A GPR26 KIAA0319L LAS1L LENG1 LETM2 LIN37 LSM14A MBD4 MED13 MED28 MEF2D MRPL21 NIPSNAP2 ORC4 PAFAH1B1 PANX1 PKIA PRPSAP1 PSMG1 PTRH2 SFXN3 SNX29 SNX33 SUMF2 SZRD1 TAOK2 TDP1 TEX10 TMEM198 TOMM40L WDR59 ZNF48 ZNF480

Column: 41598_2023_30892_MOESM3_ESM.xlsx-GSE48350-Unnamed_48
Caption: infection (Fig. 1a and Supplementary 1). Pathway Analysis of upregulated genes showed AGE-RAGE and p5**3**  Supplementary Information 3
Genes (44): AGPS ARF4 ATAD5 CINP DUSP1 DYNC2I1 DZIP3 EEA1 EHD3 FDFT1 FHIP2B FOS GET1 GRIN3A H2BC21 HBP1 IFT140 IKBKB KCNC1 LARP7 LNPEP LRRC1 LRSAM1 MBLAC2 MRPL57 MSH2 NACC2 NFATC3 NFE2L2 PANX1 SFXN2 SFXN3 SLC39A13 SNX15 SPDEF STARD13 STX6 TCTN3 TIMM10B TMC8 TP53I13 TUBA1C ZNF254 ZNF41

Column: 41598_2023_30892_MOESM3_ESM.xlsx-GSE48350-Unnamed_49
Caption: infection (Fig. 1a and Supplementary 1). Pathway Analysis of upregulated genes showed AGE-RAGE and p5**3**  Supplementary Information 3
Genes (42): ATAD2 BAZ1A BBIP1 BTG1 CCDC6 DBI DNAAF11 DSTYK DUSP6 ENSA GSTO1 KIAA1143 LGMN LRRC27 MED10 MRPL28 MRPL51 MTMR12 NDFIP1 OGDH PCMTD2 PET117 PRKAG1 PSMG4 RICTOR RPS27 RREB1 SDHAF1 SETD5 SFXN2 SIRT1 SMPD3 SMS STX5 TCP11L1 TSR3 TUBA1B UBR5 VAMP8 XKR4 ZNF143 ZNF496

Column: 41598_2023_30892_MOESM3_ESM.xlsx-GSE48350-Unnamed_50
Caption: infection (Fig. 1a and Supplementary 1). Pathway Analysis of upregulated genes showed AGE-RAGE and p5**3**  Supplementary Information 3
Genes (42): ANXA6 APEX2 ARHGAP1 ATAD1 BAZ1A BRCA1 C2CD5 CALU CPEB3 DDB1 DYM ENOPH1 EPS15L1 ERGIC3 HOMER2 LETM2 LMBR1 LNPEP MED13 MED19 MTMR12 NDFIP1 PHF23 PKP4 PRKAG1 PSMA5 PTRH1 PTRH2 RICTOR SCN2A SH3BGRL3 SIRT2 SNF8 SNUPN SNW1 STAT3 TCP11L1 TEX14 UPF3A YPEL1 ZNF493 ZSWIM6

Column: 41598_2023_30892_MOESM3_ESM.xlsx-GSE48350-Unnamed_51
Caption: infection (Fig. 1a and Supplementary 1). Pathway Analysis of upregulated genes showed AGE-RAGE and p5**3**  Supplementary Information 3
Genes (39): ABCA3 ATAD2 AVL9 CAMTA1 CHAF1A CLTC DLGAP2 EEA1 GNPTG LARP4 LIN52 LRRN2 MBD4 MECOM MED19 MED28 MRPL37 MRPL39 MRPL51 MRPL52 MRPS15 MTMR12 NDUFAF3 NFATC4 NUDT21 OSBPL11 PPARA SAMD4A SH3BGRL2 SLC39A13 SLC7A11 SRSF7 STX6 TRUB2 TSR1 TUBA1A VSX1 YPEL5 ZNF365

Column: 41598_2023_30892_MOESM3_ESM.xlsx-GSE48350-Unnamed_52
Caption: infection (Fig. 1a and Supplementary 1). Pathway Analysis of upregulated genes showed AGE-RAGE and p5**3**  Supplementary Information 3
Genes (44): ATAD2 ATF7IP2 CDC42SE2 CDC6 CDK19 CRAT DCBLD1 DUSP16 DUSP4 ENOPH1 FOS GFM1 HEY2 JPH4 LIN37 LIN52 MAGOHB MBD5 MBD6 MED10 MRPL42 MTERF4 PCMTD1 PCSK2 PHF20L1 PIGL PIGV PLSCR1 PSMG4 PTRH2 RABIF SERPINI1 SNX33 SRSF8 STX5 TMEM53 TUBA1C TYW2 UBL7 URM1 YPEL5 ZNF44 ZNF48 ZNF77

Column: 41598_2023_30892_MOESM3_ESM.xlsx-GSE48350-Unnamed_53
Caption: infection (Fig. 1a and Supplementary 1). Pathway Analysis of upregulated genes showed AGE-RAGE and p5**3**  Supplementary Information 3
Genes (46): AACS ATAD2 BLMH CACUL1 CDK13 CYLD DCBLD2 DFFA DUSP3 DUSP4 EBAG9 FARSA GLT1D1 JOSD1 KDM8 KMT2C L2HGDH LIN52 MAGOHB MBD4 MCRS1 MED13L MED19 MRPL24 NIP7 PBX3 PQBP1 PSMC6 PTPRT SDHAF1 SHF SLC7A7 SMPD1 SNX11 TCP11L2 TEAD3 TSR3 TUBA1B TUBA1C WDR47 YBX3 YPEL3 YPEL4 ZFHX3 ZNF77 ZSWIM6

Column: 41598_2023_30892_MOESM3_ESM.xlsx-GSE48350-Unnamed_54
Caption: infection (Fig. 1a and Supplementary 1). Pathway Analysis of upregulated genes showed AGE-RAGE and p5**3**  Supplementary Information 3
Genes (44): ATAD2 BTBD10 CNIH3 CPEB4 DDA1 DFFA DUSP1 DUSP3 EIF1 ELL ENOPH1 EXT1 FARSA JPH3 KHDC1 KIAA1143 LETM2 MBD1 MED27 MRPL37 MRPS10 MYBBP1A NDC1 NDFIP1 NOC4L NUDT22 PAFAH1B1 PANX1 PPFIBP1 PTPRR RAPGEF3 RMDN3 SIGLEC6 SKI SMG8 TAOK2 TARBP2 TMC6 TMEM33 TUBA1B TUBA1C UBE2D3 URM1 ZNF451

Column: 41598_2023_30892_MOESM3_ESM.xlsx-GSE48350-Unnamed_55
Caption: infection (Fig. 1a and Supplementary 1). Pathway Analysis of upregulated genes showed AGE-RAGE and p5**3**  Supplementary Information 3
Genes (41): AGPS APEX1 ARF4 BMP8A CLTC DDA1 DUSP3 ELMOD2 ETNK1 GOLIM4 HERPUD1 HNRNPK ITPA MAD2L1BP MED13 MED14 MED27 MESD MMP24 MRPL33 MRPL40 MSRA MTCH1 OAT PNPT1 PTRH1 RBM25 SDAD1 SKI SNX17 TBL3 TEX10 TMEM151B TMEM53 TRUB2 TSR1 TSR3 UBE2D1 ZBED11 ZKSCAN2 ZNF367

Column: 41598_2023_30892_MOESM3_ESM.xlsx-GSE48350-Unnamed_56
Caption: infection (Fig. 1a and Supplementary 1). Pathway Analysis of upregulated genes showed AGE-RAGE and p5**3**  Supplementary Information 3
Genes (41): ACTL6A ANLN APEX1 APEX2 CBX4 CHAF1A CLUH CPEB4 DUSP1 EEA1 ENOPH1 EPS15L1 IP6K1 LETM2 LNPEP MED10 MED29 MRPL57 MRPS15 MTCH2 NIPBL NRSN1 PIGT PKN2 PRKAG1 RABIF SDAD1 SDHAF1 SFXN3 SNX17 SSR2 STK11 SYNCRIP TDP1 TMEFF2 TRUB1 TSR3 UBL5 UROD VANGL2 YPEL1
